Paper: PMC6199758
Gene lists read by software from the paper's tables and supplementary files (Rummagene). Names were converted to human gene symbols, whatever the organism studied; row order is not kept.

Column: 13287_2018_Article_982.nxml--Pearson_linear_regression
Caption: the survival proportions of the mice at a given time point (i.e, at day **1**)  Proteins expressed by MSCs and significantly correlated with mouse survival, post-irradiationIL-6IL-8BMP2EGFFGF1RANTESVEGF-AANG-1
Genes (8): BMP2 FGF1 ANGPT1 IL6 THPO EGF CCL5 IL15

Column: 13287_2018_Article_982.nxml--Partial_least_squares_regression
Genes (7): CCL2 EGF FGF1 IL6 CCL5 ANGPT1 BMP2

Column: 13287_2018_Article_982.nxml--Overlapping_proteins
Genes (6): EGF ANGPT1 FGF1 CCL5 IL6 BMP2
